Paper: PMC8252845 (part 26 of 57)
Gene lists read by software from the paper's tables and supplementary files (Rummagene). Names were converted to human gene symbols, whatever the organism studied; row order is not kept.

Column: mmc5.xlsx-TotalGO-Unnamed_160
Caption: Multimedia component 5
Genes (375): ARL6IP5, TIMP2, FOXQ1, CASR, SLITRK1, KAT2B, MRPL18, NF1, REL, RHOA, RGS5, PAM, TRAF6, NOD2, GRM4, KDR, SEMA4D, ANXA2, CPT1A, IKBKB, PRKCB, PDGFC, TBK1, MYO1D, FOXF2, MAF, CASP8AP2, OSBPL6, STAT6, ANXA1, TACSTD2, BCL6, HMGB2, CLU, PTPN11, MSH3, BCAR1, ZBTB11, MMP7, IDH1, YWHAZ, ICOSLG, PGR, DLL1, EGF, SLC11A2, HOXA1, YOD1, PDCD10, EYA1, FRZB, MITF, CAB39, BAP1, CBX4, SPRED1, IL12A, PKD1, ULK1, KRT5, RPTOR, FOXE1, HDAC6, MYBL1, NTF3, ATF3, RBL2, CDH1, WNK1, NCKAP1, TOMM20, FOXO3, TNF, RUNX1, PIK3R1, PTPN1, CYBB, PTK2, NTRK3, DUSP10, SDC4, BCL10, ARID3A, PDGFB, SYNCRIP, TNIP2, DNMT3A, CTNNB1, PIK3CG, LEFTY1, TAP1, CCNT2, CCNL1, PTPRO, PROX1, JUND, CREB1, BRCA2, EZH2, CPEB4, SLC22A3, PTK2B, WNT10A, TRAF2, MEIS1, CCR6, IL10, ERN1, SGPL1, BCL2L1, SERPINB9, CRTC1, SFPQ, IL6R, COL3A1, BECN1, TRIM24, POU5F1, LATS2, NDST1, ZFYVE9, TFRC, ANK2, SIRT2, RRAS2, CREBZF, CRKL, ITGA6, ROBO1, GREM1, ACSL4, NOS3, CUL2, IGF1, GNAI2, SMURF1, ILF2, SMAD4, RELA, HMGB1, SREBF1, ARID4B, DRD1, HNF4G, MN1, LEF1, ITGB1, HK2, MAGEA3, POSTN, ELF4, HNRNPK, SRF, RAD21, TLR3, CDK19, FSCN1, SLC1A2, NKX3-1, ID1, ZEB1, DMD, GSK3B, SLC2A4, WNT3A, TNFSF13, MXI1, ACTR2, ACTB, ZFP42, METTL3, SOX7, SRSF11, PPARGC1A, IFT88, SETD2, ADAM9, RHEB, CDKN1A, TAF10, PTX3, PDGFRB, RASGRP1, CD93, GCM1, VDAC1, MEF2D, AKT2, MAD2L1, ITCH, RXRA, SHC1, HTR2C, CEBPB, CASP3, EGFR, ARHGEF19, BMAL1, FGG, FADD, FZD5, TBC1D9, RHO, JUN, BNIP3L, SNAI3, PROP1, FGB, MYB, NR3C2, BRCA1, IL11, NTRK2, MYH2, CADM1, BMP7, TNFRSF11A, HSPA8, CYP19A1, CCND3, YWHAG, CDK8, JAK3, FGFR2, ATG9A, CSF1R, FASN, IMPA1, FLOT1, LLGL1, YES1, PRKCD, RORA, TGFB2, ILK, RPIA, APOA5, PAK1, TP53INP1, MAP3K8, PIM1, NBN, MET, BTG2, RAB13, ITGB3, BCL11A, SFRP2, WNT1, POR, CDK4, PIK3C2B, NR4A2, IRF7, UQCRFS1, NOTCH1, RUNX2, SCARB1, DERL1, CDK1, PRKG1, HSPG2, TP53, MAP2K1, RHOB, SKI, CCNA2, SOCS2, SOCS6, TRIM32, SIAH1, PAX8, HSPA1B, CCL20, NR1H4, LIMK1, ANG, SMARCD1, VEGFA, GIT1, TNKS2, GPM6B, TNFSF11, HIPK3, NOTCH3, RAB5B, FGA, TCF7L1, NR4A3, DLC1, GSTP1, FGF2, ERBIN, RIN2, DUSP2, TOPORS, PTPN2, UBQLN1, E2F2, CHUK, TFAP2A, LRP6, MAP4K4, NODAL, SDCBP, EPHA5, CPEB2, ATG4A, GATA3, IGF2, STC2, NFIB, GABARAPL1, CD151, SMO, NFYC, TRIM8, CXCL5, CCN1, MAP3K5, STK4, PPP2R2A, MEF2A, CBL, FOXC1, MTOR, SIVA1, TRADD, KLF13, BCL2L2, FASLG, IKBKE, TRAF4, PTPRD, RNF2, AXIN2, HOXB3, SLIT3, CUL5, RB1, ITGA5, TET3, AKT3, TLR2, EIF4G1, STAT5A, MCL1, THBS1, CA2, BMF, ELMO2, STK40, ABL1, GPD1L, RET, CCDC88A, ZIC3, SOD1, CARD11, HMGA2, RAB10, APP, ZNF561, CKAP5, BMP1, STMN1, IFIT2, IL6, FOXN3, DVL1, MAPK3, RICTOR, CCNB1, POLD1, SPHK1

Column: mmc5.xlsx-TotalGO-Unnamed_161
Caption: Multimedia component 5
Genes (368): ABCC2, SGPL1, EP300, BMPR1B, SH3GL2, HMGB2, CDK6, HNRNPA3, NBN, LGR4, CCNT1, TFRC, CDH1, ITGA6, REV1, TOPORS, MTOR, BAP1, ATM, CDK2, NDST1, MMP7, CD93, SKP2, KLF13, SCO2, DAB2, ENG, MICA, CSF1R, NR1I2, MN1, STX16, SET, TLR3, SETDB1, ARID4B, TAB2, DNMT3B, FOXN3, ARNT, SMAD1, CDK1, AMFR, FOXA1, MXD1, FGA, ATG5, RAB14, IKBKB, SREBF1, SMAD7, MXI1, MAP2K1, AXIN2, TLE4, MEIS1, H2AX, CASP8, NKX3-1, ADAM9, RNASEL, FGFR1, RXRA, ZFP36, MAPK8, PA2G4, EGFR, PPARG, FOXF2, CCNG1, KLF15, COTL1, APP, TBC1D8B, SNCA, IRF9, TRAPPC2, DLL1, CTBP1, TNFRSF10B, SOCS1, MYB, MMP24, THBS1, MMP9, ESR2, CEMIP, PDGFRB, NFKBIB, POU5F1, RORA, MDM4, FGF7, ATAD2, HOXA10, HMGB1, STK4, METTL3, ZNF513, EIF2S1, CAB39, ZFYVE9, BCL2L1, PAK2, MAP2K3, PTEN, IRF7, PAK1, MAPK7, CYLD, FAF1, NEFL, PRDX3, GRB2, TOB2, PGR, TBXT, ACTR2, NCOR2, GDNF, IL12RB2, PTPRD, NR1H3, CDKN1A, RORC, PKN2, ONECUT2, NAIP, NOD2, PROX1, SRCIN1, TRIM71, ANG, RUNX1, BMF, RBFOX2, JMY, LDLR, ERBB4, PIK3R1, ULK1, HDAC4, CD8A, TCF7, PTCH1, TPM1, SMAD4, E2F5, KIF23, SIRT2, BTK, AMOT, DUSP2, EPHA2, INPP5F, BCL2, ARID1A, RAB5A, PPIB, ACLY, STAT6, BAMBI, PRKCZ, BMP2, RAN, LGALS9, TRADD, PDGFB, FOXG1, BMPR2, TRIM68, ALK, ABCA1, PRKCE, MAP4K3, SNX6, SIX2, ATG7, PITX1, MEF2C, THRB, PROP1, ROCK1, IFIT2, GCM1, TCF12, GATA3, ZFPM2, CENPF, GSK3B, BACE1, WNT1, FGFR3, GJA1, FBN1, PTX3, LDHB, TP63, VEGFA, BCAR1, TGM2, REST, SRC, TCF3, CUL2, KDM2B, ADAMTS9, LLGL1, NCKAP1, REL, FOXC1, CASR, ANXA1, ACVR1, CTNNB1, RAD23B, PPP1CC, FZD5, PIAS1, SFRP2, TERF1, NOTCH1, BAX, IMPDH2, REPIN1, IRF5, UBE2I, QKI, NUMB, CHEK1, HIF1A, MT-CO2, TIMP3, MAP3K7, NLK, XRCC2, E2F1, EGF, STAT1, ROBO1, KLF2, CBX4, PRKAA1, GRIA2, CCN2, CASP7, CCNL1, GATM, IGF2, PTK2B, SERPINH1, WNK1, MEF2D, TNFRSF11A, UQCRFS1, PATZ1, CERS2, TNFAIP3, SLC6A3, UBE2N, RAB10, MGMT, IL13, KIT, RICTOR, FOS, IGF1, YY1, VHL, IL1B, DKK3, CTNNBIP1, EHD2, PRDM1, XIAP, TRAF3, MAP2K7, PRKCB, MEF2A, SOCS6, BRD7, RAD21, PPM1A, APOE, FGG, ESRRA, CPEB4, NCOA1, TBC1D14, GPNMB, FOXO1, LEF1, CDC27, TGFB2, CLOCK, AIP, IL10, SYK, FBXO8, BMP1, CASP3, TNF, SLC6A4, NEDD4L, AKT1, VIM, S1PR1, NR5A2, ALCAM, HSPA8, PIK3CG, HMGA1, STAT5A, CASP8AP2, AGTR1, BBC3, IL12A, IFNB1, STK11, CD151, KIF1B, RAC1, MAP4K4, ZNF217, NR1H4, PRMT5, PIK3CB, GPD1L, SOX7, ARHGEF2, DVL1, PIK3C2B, GNA13, IL11, IFI27, HTR2C, PIM3, SUFU, PLAU, PLK1, NR3C2, CAMK2G, RET, MYLK, DOCK5, NASP, UGT2B15, PPM1D, SULT1A1, TLR2, TGFA, ERCC2, NCAM1, IRF4, ERBB2, MITF, CROT, INSIG1, CAV1, MCAM, P4HB, DNMT1, POU4F2, MSC, USP14, PTBP3, MDM2

Column: mmc5.xlsx-TotalGO-Unnamed_162
Caption: Multimedia component 5
Genes (361): BIRC5, RUNX1, H2AX, PPARG, PLXNC1, BCL2L1, JAZF1, CDK2AP1, LAMTOR5, STAT5B, RHOB, HDAC2, TAF5L, PBRM1, GATA3, KLF11, GSTP1, TERT, SNCA, FGFR1, PRMT5, BCAR1, ENG, TNKS2, ICAM1, HDAC4, TBC1D14, IL17A, SRF, MAP3K7, IGFBP3, HMGCR, WNT7A, DNMT3B, PPM1D, SIRT7, NOTCH3, RAD21, EPAS1, SLC7A6, NFATC3, MALT1, RAN, NR5A2, SAP30L, IGF1, RICTOR, ZFPM2, PTEN, AMOT, CARHSP1, FAS, SIRPA, HNF4A, WEE1, USP13, ABL1, PRKG1, TAB3, PTPRF, REST, MN1, HOXA9, MMP3, MEF2C, HPGD, CENPF, P4HB, PIK3CB, TOB2, FAF1, HSPA8, PPARA, NBN, CARD11, CXCL12, NOX4, MARF1, ERBB2, POU5F1, PLAG1, CDK16, ERBB4, YBX1, CD276, SNCG, ACTG1, IRF4, STAT3, MMP24, ADAM10, TLR3, ILK, PRKCB, PDGFRB, BNIP3L, GAS1, MBD2, PPP2R2A, SMAD4, SOX5, HMGB2, ACTB, PLAUR, ING5, CCL5, MEF2D, CAV1, FGFR2, ANG, SATB2, CBLB, DNMT1, TNFSF12, SMAD2, KDM5B, TLR2, BAX, RAB5B, PRKAR1A, NR4A2, ING4, ANXA2, SLC34A2, GCFC2, ARHGEF2, FGFRL1, TGIF1, TWF1, CCN5, ABCA1, RNASEL, EPHA5, RHOA, HDGF, VEGFA, SDC1, PA2G4, WNT4, RAB23, JARID2, KLF15, IGF2BP3, PITX1, DHFR, TERF1, SMAD3, HPSE, KDR, PRKACB, NPNT, CD274, ZEB2, ESR1, RPTOR, PTK2, CD40, DOCK1, THBS1, E2F1, ATG4C, MAF, ATP5F1B, EGFR, NTF3, TRIM24, AKT2, RAPGEF2, TGM2, TNF, BTK, SOD1, ATM, PBX3, TGFBR1, SYK, ARFIP1, CDH1, DLL4, EYA1, FOS, ATR, TNFSF11, MECOM, HOXB3, DYRK2, PAK1, MGMT, IFT38, NLRC5, PTK2B, NDST1, CCND3, PIM3, FOXC1, POSTN, RAD50, PEA15, CTBP1, TP63, RXRA, MAFB, SLC33A1, MYO10, IL17RB, CCR6, PDGFC, VDAC1, ACSL4, ULBP2, DLL1, NCAN, ZEB1, STAT1, GSK3B, ITGA9, S1PR1, SMURF1, CEBPB, HIVEP2, IRS2, BCL2, CAPNS1, PTGS2, CDX2, FMR1, IRF7, HDAC1, ALK, CYP8B1, CPEB2, DKK3, PIAS1, ULK1, CACNA1C, MYL9, LDLR, UBE2I, CLU, CDK6, BECN1, DOCK5, TRAF6, PDCD4, SMAD1, TGFBR2, IL12A, UHRF1, HIF1AN, STK11, SNX19, KIT, CDKN2A, CXCL5, ACKR3, HMGB1, PIK3CD, GNG13, APAF1, EGLN3, FGB, JAK2, CREB1, ROBO1, PTHLH, MAP2K7, TRAF7, BTG1, HRAS, FZD5, SPRED2, ESRRA, MTOR, CARM1, COL1A2, CCN1, USP14, SERPINI1, CDK2, FZD3, STC2, BMP6, RAB1A, EPHA2, XRCC2, CDC14A, NPAS3, SPRY1, NCAM1, RELA, IGF1R, PRP4K, OSBPL6, FOXO3, TP73, KIF23, SLC26A3, EI24, PDGFA, EGF, CADM1, HNRNPU, RASA1, FBXW7, TNFRSF10B, FOXF2, SRCIN1, CCNA2, SOD2, BGLAP, BNIP2, INPP5F, AKT1, ZIC3, CCNE1, PRKDC, NET1, PROX1, MAPK3, VMP1, MAPK8, PSMD9, YAP1, CRKL, PIEZO1, EIF3J, PLK1, RAB11FIP1, NRAS, FASLG, PAX8, COL3A1, MAP4K4, CERS2, GNAI1, MITF, PLAU, ADAMTS9, NOD2, IKBKB, BRCA1, SDCBP, BDNF, NOTCH1, YWHAG, TNIP2, LIN28A, HMGA2, SUZ12, WT1, JUN, CASP8, SUFU, CTNNB1, EDN1, FOXP1, G6PC1, PRKCD, EIF4G1, SHC1, ADCY6

Column: mmc5.xlsx-TotalGO-Unnamed_163
Caption: Multimedia component 5
Genes (363): PGR, CTNNB1, FOS, UBA7, ANLN, RHOA, PRKAA1, TXNIP, MRPL18, ARHGEF2, RB1, EMSY, MTOR, ACSL1, PPM1A, FGFR2, NCKAP1, COL3A1, PPARA, TAF10, PAX6, IGF1, CDKN2B, SMURF1, WNT1, RET, PPARG, MMP9, RAB23, KDM5B, CCNB1, PIM1, PDCD4, TICAM1, DUSP2, DNM1L, HDAC1, FEN1, SPAG9, RAB5B, PIK3C2A, LNX2, CCNL1, IRS2, EPHA5, AKT1, BCL10, SLC6A3, UBE2C, NOD2, NR4A2, TGFBR2, ITIH5, ID1, SKI, TRAF7, S100A8, FGG, PCBP1, MAP3K5, MMP7, LAMC2, NTRK2, KIF1B, UBE2N, WWP1, MAP2K1, TRAF6, JAK2, CNR1, UGT2B17, ZAP70, NRP2, ETS1, CHRM1, ITGB3, IFITM5, ROS1, CD1C, BCL2L10, WNT4, RARB, PITX1, KLF11, PDGFRB, ANXA2, NR1H3, FOXO1, TCF4, LIN28B, TOPORS, CCR1, PHLPP2, TNFSF11, ANK2, TREM2, NOTCH2, SRC, DDIT4, STAT5A, ARHGEF19, TYMS, ASZ1, HNF4A, GPD1L, ABCA1, YWHAG, AGO1, VAC14, CCNF, TNF, CEBPB, SNAI2, BMP7, MCM8, FZD3, GPR85, JUNB, RICTOR, CD44, CAPNS1, HMGA2, BCL2L2, TAX1BP1, PHF14, PPARGC1A, XIAP, AIP, PIK3CG, IL12A, ATF4, FGF2, TNK2, RAC1, IL10, DLL1, STMN1, TLR2, HPSE, FBXO11, PIK3CB, ATM, CAMK2D, TP53INP1, PAK2, NFIB, BMPR1B, CDK2AP1, ACTR2, BCAR1, KRAS, FOXP1, TGIF1, FURIN, PAM, COL5A3, G3BP2, IL1B, EXOSC2, BMPR2, SERPINH1, PA2G4, HIPK1, BASP1, RORC, RHOBTB1, YES1, SRSF1, TLR3, TRAPPC2, KLF6, PDGFC, MDM4, CDK1, KAT2B, KCNH2, DYRK1A, E2F2, CIT, IQGAP1, POU2F1, TWF1, EEF2K, PTGS2, IFNB1, NTF3, TERF1, FGA, POR, EN2, ETV1, NOTCH1, ETS2, PLK1, ESR2, CDC42, COPS8, AMOT, NTRK3, GRB10, SNAI3, ADAM9, IRS1, PEA15, COL1A2, YWHAZ, FZD7, BCL2, MYB, GADD45A, FOSL1, STOML2, PBX1, MTSS1, STAT5B, ITGB1, HOXA1, HNRNPU, MTA2, NPTX1, ARL2, CXCR4, PRKCB, TAF9B, TFAP2A, INPP5F, SFRP2, ERBB4, CDK6, MSC, SMARCD1, ZEB1, ABCC1, SMARCC1, SATB2, MEOX2, FOXM1, FGFR1, MMP3, PDGFB, GNAI2, FGFR3, DEDD, CPEB1, KIT, ELMO2, PRKCE, SETD2, SRGAP2, PPP2R2A, LEFTY1, HSD17B1, PTK2B, PIK3CA, DAPK3, HMGB2, ADAM10, SOX5, ADAR, SDCBP, PXDN, POU5F1, HMGB1, MECOM, UBR5, DEK, ARNT, SATB1, TRAK1, TNFSF13B, CPT1A, GATA3, DICER1, PRMT5, NFKBIB, GDNF, DAPK2, ADAMTS9, MYLK, STAT3, CD274, EYA1, ARHGAP26, ILK, ARID3A, BMPR1A, SETDB1, POSTN, ABL1, STK11, BRCA1, ROCK1, SRF, SCARB1, NCAM1, FSTL1, SMAD5, MALT1, LOXL2, MEF2D, BIRC5, CYP11B2, MAD2L1, CCL20, LAMC1, APOA5, CDK8, PLXNB1, CDK2, GPD1, RNF2, SPRED1, WNK1, HUWE1, MED13, SLC16A1, PER1, ZNF254, SMAD4, RFX6, INSIG1, SSRP1, MYC, RAD21, TGFBR1, WT1, CAPN6, CAMK2G, POMC, ITGA9, CCNE1, PKD1, MEIS1, BTRC, LEF1, PODXL, SHC1, HDAC8, PAX8, ARPC5, RPIA, SRCIN1, BECN1, IL18, HOMEZ, CASR, PHLPP1, PRKAR1A, PTPN11, LEFTY2, DRD1, HTR2C, CARD11, NKX3-1, GNAI3, RAP1B, TOMM20, CCDC88A, SELE, CD68, KCNH1, RXRA, SOX2

Column: mmc5.xlsx-TotalGO-Unnamed_164
Caption: Multimedia component 5
Genes (377): DNMT3B, TLR2, RCAN1, TFAP2A, LEFTY1, TTK, CCL5, XRCC5, ADAM12, AQP4, ICAM1, ERBB3, ERN1, EED, IGF2BP1, HNF4G, PIK3CB, PDCD4, SRGAP2, EIF4A2, XIAP, SPRED2, MMP9, AGO4, GSTP1, PTK2B, CARM1, ITGB1, ATG7, SSRP1, IGFBP3, TRAF4, CAV1, E2F3, DLC1, FGA, CCN1, CRTC1, CD24, MXI1, MECOM, TLR7, MTSS1, FOXA1, FOXM1, FADD, COL1A2, SCARB1, APP, SFPQ, BASP1, RASA1, PCK1, CCR6, TRAF6, DDIT4, KDM3A, IL6, CPEB2, NOTCH3, ROCK1, TDG, BNIP3L, RBL1, HDAC2, STAT1, SNX6, TGFB2, ETV1, NR4A2, CDK19, PDE4B, TRIM71, PSME3, NRAS, NFATC3, THSD7A, CDH1, SLC6A4, IL18, FOXQ1, KLF15, GLI3, WNT4, CYLD, PKNOX1, BGLAP, PSAP, MUC1, COL3A1, COX18, CAPRIN1, SNCG, SETD2, CDK3, ERCC2, CTHRC1, AKT3, NF1, KCNH1, LIF, CDK8, REL, BDNF, DERL1, RPTOR, MEN1, GJA1, DLL1, SRF, PTPN14, FASLG, JAZF1, S100A8, FZD5, MAP4K4, EGF, PLK1, COL5A3, CXCR2, ZEB2, RELA, IL13, BCL2L10, RORC, TFEB, CRKL, P4HB, SLC1A2, ESR1, CDK1, MAGEA2, IGF2, TERF1, PRKCZ, HADHB, PAX6, PEA15, SNAI3, ARL2, SUFU, DNMT3A, BECN1, CCNL1, CDKN2B, TBC1D2, MEF2D, GFRA3, HIF1A, TCF21, DKK1, WNK1, TBXT, HNRNPD, IKBKE, TFRC, BCL10, CDC25A, SRC, HUWE1, SOCS1, RBL2, CHEK1, TGFBR2, JAK2, MDM4, NBN, CBL, CCN2, FGF7, KMT5A, DOCK4, ITCH, CXCL10, MMP16, BCL2L1, SOX7, DOCK1, ABL1, CPEB4, DACT3, PRKD1, MAP2K1, MET, NR4A3, JUN, RXRA, APAF1, JUND, NPTX1, IL6R, TLR4, SRR, ACVR1, ARHGEF2, MAP4K3, PRKCD, GRSF1, TREM2, CALCR, RHOA, ATP5F1B, RBFOX2, BID, ARFIP1, TIMP3, IFT38, RASGRP1, TRIM68, PKIA, RRAS2, RAB13, ARHGAP12, JAK1, ANXA1, PDGFRB, VHL, DEFB4B, IL11, RABEP1, SFRP2, FOXO3, FUT8, RAB5A, MAFB, PIK3CG, ING4, RRAS, RHEB, ILK, CTNNB1, ATR, PRDX3, CDC14A, CCL20, PIK3C2A, KDM5B, NOS3, NTRK2, IFT88, SIRPA, GPC5, CDKN2C, DND1, SIX2, CREB1, NRF1, EPHA5, NPAT, RICTOR, PRKCH, FAS, EGFR, ABCA1, NTF3, GDNF, PAK4, ROBO1, KIDINS220, NCOR1, ATF6, CTCF, ELOVL1, PPM1D, THBS1, STAT6, CRIP2, CAB39, RAB11FIP2, ANGPTL2, SREBF1, DYRK2, MEF2C, SYT1, ATF3, MEIS1, CPT1A, SLC26A3, PTCH1, MAPK7, UBR5, BCL2L2, COL5A2, RUNX1, VAMP2, SMURF1, MYB, ACSL1, HOXA10, IRS1, AKT1, TET1, CD40, DOCK7, WWC1, TNF, YAP1, BMP2, FZD3, SMAD1, FOXP3, EP300, HMGB2, GNAI2, ONECUT2, BRCA2, ZNF561, PGR, EYA1, E2F2, FOS, ING5, LCORL, UQCRFS1, IARS1, LDLR, TNFSF11, KSR1, SDC4, CEBPB, PDGFA, CENPF, CERS2, POU4F2, RAB18, PTGER4, NCSTN, ANK3, DAPK3, NCOA1, CCNT2, DNAJC27, HMGCR, GATA6, NR1H4, CLU, BUB1, E2F1, PCBP1, ABCB9, RARB, PTK2, NR5A2, TNFAIP3, HMGA1, PIM3, SOCS2, SETDB1, MTOR, HIF1AN, FGFR3, PITX1, ZBTB4, NFKBIB, CD44, GRB2, IL12A, BCL2, ACTB, CCNT1, ANK2, GALNT7, BTG2, NOTCH1, FGFRL1, USP13, MAF, BMPR2, FGFR1, HECW2, PRKAA1, FGF8, RUNX3, CREB5, SOCS6, MYLK, UBE2A

Column: mmc5.xlsx-TotalGO-Unnamed_165
Caption: Multimedia component 5
Genes (362): BTG3, NDST1, TBK1, EIF4E, TCF12, WWP1, KCMF1, GSTP1, BACH1, RAD21, DNM1L, IRF5, AR, NAV3, CLU, RRAS, ELF5, ARHGEF2, MEF2C, PPM1D, NARS1, NPTX1, KCNH1, PTCH1, FOXA1, SETDB1, RUNX3, ARNT, FLOT1, ARID3A, MAP2K3, SPRED1, LZTS1, JAZF1, TNIP2, NCOA1, SIRT7, IRAK1, PTPRO, PRMT5, CD44, PSMG1, MMP7, TNF, CHUK, TRAF6, ACVR1B, HNRNPD, PURA, PAX6, DAB2, BCL2L10, ABCC1, DNMT3B, TP63, HDGF, TGFBR2, PDGFA, TRIM11, CRIM1, MTA1, PPARA, CHRM1, SRF, NCOR1, SMAD7, NOS3, PRKCD, ROBO1, MAPK7, DUSP10, SLC2A4, BNIP3, ACLY, ARF4, MTOR, TGFBR1, KLF13, GLUL, IGF2BP1, GPC3, SH3GL2, NF1, BECN1, EIF3J, MET, YOD1, MYLK, SIAH1, TGIF2, PIK3R1, GFRA3, SMO, MAP2K7, DNAJC27, IL6, HAL, EPAS1, IL18, ROCK1, NPC1, S100A9, KIF23, BMP6, ABL1, IRF9, MED13, ERBB4, S100A8, STK40, IFIT2, SHANK2, KDM5B, ANLN, PRKDC, ESR1, NPAT, TERT, IFT38, CDK6, ATF6, RAF1, RB1, DNMT3A, GCM1, DICER1, NTRK3, SPAG9, SEC24D, PBX3, SYT1, INHBB, ANXA2, FGA, JUN, GRB2, TAGLN2, BTG2, FOS, ABL2, HSPA8, DLL1, RHOB, ICAM1, PCGF2, PLAG1, CACNA1C, FGFR2, HDAC8, CCND2, STC2, RNF2, ESR2, DDR1, HIPK3, PBX1, PITX1, CCN1, LRIG1, SOX2, KLF11, ATM, DHX40, NR4A2, SLC16A1, RAB23, MAP3K1, PIKFYVE, MGST2, NOD2, GRM4, TNKS2, TCF7, ERCC8, PIK3CG, HSPA1B, ATG4A, SIRT6, RET, PRKCH, RAB18, ADAR, PHLPP1, HDAC4, YWHAG, CRKL, VLDLR, CDC42, HMGB2, RAC1, NKX3-1, MMP9, NEDD4L, ZFYVE9, AKT2, AKT1, CSNK1A1, TRPS1, ULK1, PRKG1, TGFA, PIEZO1, HRAS, FADD, TRAF2, CD274, PATZ1, BRD7, SHC1, IL12A, GSK3B, NBN, CCNT2, TAF10, PTK2B, FSTL1, TPM1, TLR4, IL6R, JAK1, TLR3, FGFR1, FEN1, DVL1, EGFR, LEFTY1, NTN4, NOX4, SLC26A3, CTNNB1, CASP8, HMGB1, NR1H4, XRCC5, PPM1A, JAK2, UBE2I, SNCA, TBXT, KDM6B, DMD, IGF1, TCF3, SRC, PRKACB, CLTC, PIK3CA, PIK3CD, LAMTOR5, PTK2, EFNA3, TXNIP, TRAF3, MAP3K7, YY1, PIAS3, HIF1A, CDKN1A, PAK1, CCR6, RHOA, CCL7, APAF1, ALCAM, GJA1, SMAD3, CAMK2D, TNFRSF10B, TIMP3, TOB2, LIN7C, ZNF561, POMC, BASP1, FASLG, TNFSF13, ZBTB4, PPARGC1A, ELMO2, ERCC2, SPHK1, GAS1, ZEB1, HMGA1, PROX1, AXIN2, STK4, ADAM10, PDIA3, EZH2, EGLN3, KDR, CTBP1, ALK, AKT3, CBLB, RUNX1, MMP1, SGPL1, SMURF1, PIM3, MEF2A, NR2E1, NR4A3, REV1, METTL3, CYP11B2, RFX6, NSD3, BID, KLF15, S100B, CDK19, SIX2, ILK, IL13, RAB5A, STAT5A, PRKCB, TRIM8, TNFAIP3, IFI27, LATS2, BCL2L1, ATAD2, NOTCH1, FZD5, AXL, CCL5, CCNF, DYRK2, AMFR, GREM1, IRF4, MEOX2, MYBL1, BDNF, FOXN3, CTNND1, BGLAP, CARHSP1, NOB1, ALPK2, CDKN2C, VEGFA, ITGB1, DKK1, RPTOR, SSRP1, TERF1, EIF2S1, RAB5B, TP53INP1, FKBP1B, TGFB2, PSMD9, UQCRFS1, CDC14A, CDH1, TF, IGF2, PLAUR

Column: mmc5.xlsx-TotalGO-Unnamed_166
Caption: Multimedia component 5
Genes (365): ACSL4, G6PC1, FOXO1, DNMT3B, PURA, HMGB2, CCNA2, FCGR2B, PGR, YAP1, NUMB, AURKB, ROCK1, DDR1, MAP2K3, NEFL, TNFSF13, RBBP4, RAPGEF2, STAT1, CCNG1, GDF5, ZNF254, PRKD1, ATG5, CD8A, ELF4, TP63, EZH2, STAT5B, BBC3, AGPAT2, IL13, BCL2L11, NBN, HMGB1, PDGFRA, SPHK1, JUN, KDM3A, PRKAA1, MYCN, RCOR1, NEO1, NF1, ATF3, S100A9, HMGCR, AXL, CXCR2, BCAR1, ING4, RNF123, IGF2BP2, HSF2, VEGFA, CLDN1, SLC1A2, EGFR, DYRK1A, PTPN1, CXCL2, ARID4B, CKB, NTRK3, CCR6, ERBIN, PAK4, CD274, BGLAP, CXCR4, HTR2C, HK2, TOPORS, IRS1, CXCL10, NR5A2, NDRG2, BNIP3, CACNA1C, PROS1, IGF2BP1, CCND2, FOS, DNM1L, IRAK1, MCM2, TAF10, CASP3, SIRT7, SRC, FOXF2, ICAM1, FURIN, SMAD7, S100A8, HDAC9, TNK2, COPS8, ACVR1, IL34, TGFBI, TGFA, THBS1, PPIB, ZBTB4, CDC42, SSRP1, RELA, PAK1, TSG101, FLI1, DAPK3, ESR2, MAP2K1, AGO1, PAX6, POU4F2, GNA13, FGB, IGF1, ZNF28, NFATC3, COL4A1, PATZ1, BID, TGFB2, NCAM1, FKBP1B, SPIN1, UBE2C, NFIB, MMP14, IMPDH2, SMAD2, RHOB, STMN1, SLC26A3, PRDM1, PRKAR1A, ZIC3, ANXA1, TNFAIP3, TOMM20, NRP2, CD40, LLGL1, BRCA1, RBBP8, CPEB2, PAX8, GATA6, MACC1, NR4A3, CDKN1A, ERBB4, TLR3, TBCA, CERS2, PTCH1, DMTF1, PBX1, TCF21, SPP1, CTBP1, MAGI2, JUNB, S1PR1, RHOA, MYLIP, CCL5, MEOX2, SFPQ, RHO, ABL1, CNR1, MITF, STAT6, PA2G4, SRF, COL3A1, MGST2, VIM, UBE2I, TLR4, MTA2, FGFR1, PIK3CA, KDM5B, HOMEZ, CAV1, NSD3, PEBP1, GATA3, TFF1, ASZ1, KLF11, PPARGC1A, PRDX1, AXIN2, ADAM10, MAP2K7, FGFR3, CARM1, PRDX3, BTRC, KLF2, CDC27, ADAM9, NOS3, ILF2, EIF3A, BMPR2, CDKN2B, NDST1, HDAC2, MDM4, CLTC, CDK1, COL1A2, ALK, ECM1, SMAD3, BTG2, PPM1A, BMP6, FADD, PRKCB, SLC33A1, MTOR, MAP3K7, HIPK3, FGF8, E2F2, IGF2BP3, SAP30L, CAMK2G, SMN1, CHRM1, KCMF1, STAT3, CDKN1C, FZD3, TRAF2, CIAPIN1, MTDH, CPEB3, FAS, CCN1, ARID1A, RAB10, HDAC6, SNX19, SHC1, WT1, DOCK5, GRB10, RDX, STX16, NOTCH2, PDGFB, HSPG2, EI24, CBL, IL10, SKI, MAP4K3, IARS1, SP1, GRM4, RAB23, GNAI1, FOXC1, TGIF1, CDKN2A, IL6, SIRT2, NOD2, SMAD4, MAPK3, CDK2, RAP1B, SLIT3, SIX2, FGFRL1, JAK2, PRKACB, CPEB1, SLC16A1, FGFR2, MBD2, STK11, SMARCA4, DMD, FASLG, EN2, CENPF, TP53, RAF1, NR4A2, ATG4B, HECW2, DOCK4, EGLN3, CXCL8, BAX, CRIM1, UBR5, POU2F1, MAP3K12, FBN1, RAB27A, PCBP2, PPARA, PTPRF, SYK, DAPK2, TRIM32, RAB14, KAT2B, ARHGEF2, PCBP1, PTK2B, PIK3C2A, ANK3, LEF1, MUC1, NR2E1, PER1, PDGFA, UBE2N, TCF4, THRB, RASGRP1, HNRNPU, PDCD10, PRKG1, PTPRO, SET, PTPN11, TRIM24, KIF1B, TGFBR2, PAX3, PRDX6, XRCC2, ERN1, FGF7, APAF1, AKT2, VCAN, TXNIP, SNAP25, ATM, DKK1, EPHA2, DLC1, ACKR3, SOX7, BECN1, GLUL, PIKFYVE, CYBB, PDGFRB, MEIS1

Column: mmc5.xlsx-TotalGO-Unnamed_167
Caption: Multimedia component 5
Genes (365): CCL20, HDAC9, RAB5A, HAL, PROP1, POU4F2, PAK2, BBC3, EDN1, RAPGEF2, FASN, PTX3, CXCL5, WWP1, CBL, SMAD2, PA2G4, PPARG, SETD2, WWC1, NTRK3, UBQLN1, ELAVL1, CASP8, P4HB, FOXM1, NFIB, TP53, RUNX1, IMPDH2, PATZ1, CCNF, CRKL, BMP2, FGFR2, MALT1, S100A8, EPAS1, SH3GL2, IL17A, PKN2, GRM4, ITCH, HPSE, HMGB1, RPS6KA4, NR2E1, MTOR, FOS, MCM2, WNT3A, NTF3, SET, BECN1, EGF, NRP2, PRDX3, STAT3, CEMIP, AKT3, HOXD8, TBK1, MAP2K3, CDC14A, RDX, ESRRA, CRTC1, PDGFRB, MEF2A, APOE, ESR1, GRB2, TAB2, POU5F1, KIT, IL10, SAMHD1, ATF3, TBXA2R, PIAS1, CHD4, RAP1B, ARNT, PTPRO, DNMT1, KLF2, HOXA9, TNKS2, JUNB, RHOA, FBN1, PKD1, TGFBR1, SRSF1, LNX2, CTNNBIP1, SHC1, FGFR3, NFATC3, RARB, NTN4, AGO4, CPEB2, PRKCE, PPP2R1B, NET1, SMAD3, PDE4B, AKT1, CDK2, AXIN2, APC, BTK, ICAM1, CXCL10, CDK16, PROX1, NOTCH1, SFRP2, SNAI3, E2F2, AURKB, RAB1A, CCN2, COL3A1, AIP, TERF1, STOML2, BCL6, TIA1, HOXB3, ATM, FOXC1, TBXT, PLAG1, RICTOR, GRB10, SRCIN1, RELA, HIF1A, ALPK2, ACKR3, MEIS1, PER1, PODXL, CENPF, HK2, RAB11FIP1, KDR, BMP7, HSPG2, ZBTB11, SDC4, TRAF6, SFRP4, ERBB3, ADAM12, ING5, MECOM, RAD21, ETS1, MYCN, HRAS, JAK1, PPARGC1A, NF1, PRKCB, FBXW7, NCOA3, LRP6, HDAC6, CCNB1, ELN, MTA2, ATG5, ARID1A, SMARCC1, PIK3R1, PRKCD, TGM2, PIK3C2A, RABEP1, CCNA2, ABCB1, PIEZO1, RORA, PTEN, TP63, ZEB2, NTRK2, RAB13, ARHGAP12, ADAR, ARL6IP5, TSG101, DOCK5, IL1B, KDM2A, TNFRSF10B, BRAP, CUL5, LATS2, DEDD, USP13, ERBB2, HTR1B, ERN1, HMGA2, BMPR2, BACH1, PRKAA1, DYRK1A, KCNH2, ERCC2, CHUK, IGF1R, CCNT1, ONECUT2, TLR3, KLF13, IRF7, SMAD5, HSPA1B, PICALM, BCL2, IGFBP3, PSIP1, NASP, MYB, XRCC5, CLTC, TRAF3, GADD45A, DKK1, HAS2, TNFRSF12A, TBC1D2, TAF10, MASTL, PIM3, PRDM1, TNFAIP3, MAP3K12, KLF4, PAK1, CXCL8, STAT5B, CDC42, ILK, S100B, SERPINI1, PDE7A, SMURF1, IRAK1, MMP14, MTTP, DICER1, VEGFC, ITGA6, FASLG, CEBPB, ABL2, MAPK8, MDM4, DRD1, IKBKE, DEFB1, MAP2K7, TMED7, RPTOR, RXRA, PTGS2, PHC2, SPDEF, TF, NPAT, ENG, DOCK4, MXI1, HDAC1, YBX1, ARFIP1, TRPS1, PSME3, IL12A, MSC, STAT6, PCGF2, TNF, ABL1, ZFP36, SPRED2, METTL3, TRIM71, PTPN2, PDGFA, NBN, COL5A3, ERBB4, ROCK1, TLR4, IRS1, MAP3K9, ITGA5, BIRC5, DUSP10, ATG2B, IL13, TGFB2, ADAM10, HNRNPU, TACSTD2, JAK2, CDKN2A, RB1, DAXX, AXL, DPYSL2, GNG13, FGB, CDK6, PLAUR, COMMD1, CASR, SKP2, SNCA, DOCK7, CTBP1, RBL2, VIM, SOX2, NR1H3, EPHA5, VCAN, CKAP5, PEBP1, GNA13, NRAS, GLUL, CPEB4, EEF2K, CREB5, TRAF7, MEF2C, NOS3, APP, CTNNB1, MTA1, ZBTB4, MAP3K5, SP1, TIMP2, VAV3, TRIM8, ATF4, EZH2, TNFSF11, SIRPA, SOD2, POMC, SREBF1, RAC1, HIPK1, CARD11, BCL2L10

Column: mmc5.xlsx-TotalGO-Unnamed_168
Caption: Multimedia component 5
Genes (362): TNFAIP3, PROX1, PAX6, GPD1L, CDC42, CDC25A, FCGR2B, PDLIM5, PRDM1, FASLG, BECN1, TFEB, SMAD1, CCN2, GNAI2, PPARGC1A, CBX4, CPEB4, JUNB, SRC, CAMK2G, ERBB3, SYK, NOD2, SEMA4D, ONECUT2, EGFR, CD274, TICAM1, RAB1A, PCBP1, CDK2, IMPDH2, REL, NR4A2, JAK2, KLF4, SHC1, DNAJC27, TGFBR1, ATG7, ZEB2, TBC1D9, METTL3, GNA13, MTSS1, MAP4K4, RHEB, CREB1, COMMD1, FOS, PRKACB, RXRA, HECW2, PICALM, DMAC2L, LAMP1, MMP1, HOXD8, ILF2, ANGPTL4, BCL2L11, BACH1, TLR3, CCNE2, CLU, HIPK3, PIK3C2B, GPC3, RAB13, DNMT3B, AKT1, PTP4A3, DUSP2, RAX, ESR1, WNT3A, CD226, LRP6, BMAL1, TNFSF13, MAP3K8, ID1, NOTCH1, CDK4, RAB5A, HIF1A, HIPK1, WNT1, PTP4A1, COL5A2, RAB11FIP2, PIK3CA, COL5A1, CTBP1, CCNA1, RB1, WT1, TCF3, SSRP1, LGALS9, PIK3R1, ARF4, E2F3, CCNT1, TBC1D2, XRCC5, MMP9, GNAI1, CEBPB, LLGL1, KLK6, HELLS, COL5A3, PDGFB, DOCK1, PRKCE, KCNH2, MCAM, PDGFRA, RELA, PEA15, RNF2, FGFRL1, ABCC1, PTK2, MAGEA3, RAB10, CASR, RAB12, PTCH1, FOXP1, TNIP2, ADAMTS9, BCL11A, NTRK3, TTK, MAP3K12, ERN1, SPAG9, RASA1, GRSF1, MTA2, JARID2, PLAU, SOX2, CDKN2B, TAF9B, NFATC3, TGFBR2, SFPQ, TLR4, ITGA11, MAP2K7, BCL10, PSMD9, PSME3, YWHAZ, NLK, BMPR1A, SUZ12, RORA, G3BP2, PHLPP2, GNG13, MAP3K14, DAPK2, BUB1, NPTX1, PTGS2, ARHGEF2, IRAK1, NR4A3, ABCA1, DRD1, LOXL4, IFNAR1, KDM3A, BCL6, PADI2, STC2, VEGFC, IRS1, MUC1, MMP14, RAN, MTA1, TGFB2, PIK3CG, TCF21, TET3, PAK2, HIF1AN, EED, CLCN3, VCAN, PTPN2, PATZ1, MBNL2, IL10, ILK, NR2E1, DMD, TERT, TOB2, IGF1, CCN1, IRF4, TIMP3, DLL1, MEF2C, E2F1, SOD1, FRAT1, HDAC2, TTF1, DERL1, CLOCK, ZNF561, S100A9, MAP3K9, ZBTB4, ALPK2, ZAP70, SLC33A1, NODAL, NPNT, BGLAP, H2AX, FADD, HMGCR, CDC27, CTNNB1, SLC11A2, FURIN, ROCK1, PRKCZ, TLR2, SELE, ROBO1, BAX, FBXW7, REST, GSTP1, PTK2B, MN1, PSAP, PPM1K, MYCN, PRKAA1, AKT2, SEL1L, ADAM9, AXL, GLI3, NRF1, PIK3C2A, DOCK4, PRDX3, S100A8, MAP4K3, CCR1, CENPF, ACVR1B, DLL4, MEF2A, PEBP1, RHOA, VPS35L, ACTB, ARID1A, USP14, HOXA1, TRIM32, RAF1, VHL, AR, FZD5, TOMM20, SUFU, FOXO3, WASF3, PITX1, RUNX1, VAV3, PKNOX1, KRT5, PTX3, KSR1, NTRK2, FUT8, APP, AIP, AGPAT2, MYLIP, POSTN, ZNF254, RAD21, CNR1, TRAF6, OTUD7B, TREM2, IQGAP1, GADD45A, RAB14, MAP2K1, FGF7, PLXNB1, CCR6, TMED7, N4BP1, SFRP2, OXTR, PDCD4, PIM1, TFRC, CXCL10, ITGA5, MAP3K1, EIF3A, KIF1B, RORC, ATAD2, MSH3, SDC1, RAB1B, PSIP1, FOXQ1, PPARA, HRAS, DOCK5, MECP2, KLF11, SRGAP1, NR3C2, PPM1D, CD24, PKN2, CARM1, SFRP4, PPIB, P4HB, FGF2, LGR4, FGB, EFNA3, ATM, POU4F2, SKP2, PRKCH, RET, IL13, PIK3CD, ANXA2, ALK, CDKN1A, PXDN, SPRED1, KAT2B, KLF6, INPP5F, SMAD7

Column: mmc5.xlsx-TotalGO-Unnamed_169
Caption: Multimedia component 5
Genes (352): LIF, GFRA3, HSPA8, COPS5, MAP3K1, CXCL10, PPARA, ESR2, FKBP1B, NTRK3, KLF15, PAK1, ITGB1, LGALS9, CHEK1, PDCD4, CUL5, GATA3, FCGR2B, SMAD5, IL12A, APOE, TICAM1, RAB12, DMD, MUC1, GCM1, SRF, ERBB2, TRIM32, TSPAN1, SAPCD2, GDF5, TLR4, FGA, SOX2, ICAM1, HNF4A, NEFL, HTR1B, WNT7A, CARD10, CCNT1, CD24, FOXP1, CASP8AP2, DLC1, BMP1, RAB1B, AKT3, GNAI2, FGB, MASTL, ERBB3, RXRA, RET, DMAC2L, BMAL1, PAX6, JUN, NCOA1, GJA1, RNASEL, PRDM1, KDM6B, CCL7, FGF7, TCF7L1, HSPG2, TSG101, NDRG2, KDM5B, MYO1D, MSMO1, PDCD10, CREB1, PTBP3, ABL1, TNFSF12, BTG2, VEGFA, DOCK1, TPM1, MEOX2, SYCP1, ETS1, TCF3, TOMM20, SCARB1, FGF8, SKP2, BRPF3, EPHA5, ARHGEF19, PRKCB, IRF2, SUZ12, IDH1, NOD2, PRKCD, AR, JAK2, TRIM8, TACC1, IL18, TOPORS, TFAM, ASF1B, ERCC8, WNK1, TERF1, TGM2, SMAD3, HIF1A, NFIA, PCGF2, CARD11, HNRNPK, DIRAS3, GSK3B, CTCF, WNT1, ATR, IL17A, NR1H4, ZBTB11, NOTCH1, SAP30L, HIPK3, BUB1, MAMDC2, RORA, MYCN, IL10, HSPA1B, ZFP42, MRE11, CPEB3, BMPR1B, FASLG, ACTR2, MEN1, TET2, BCL10, MCC, S100A9, BMP6, IL13, FAS, NTRK2, ITGB3, LIN7C, DAPK1, MTOR, NKD1, ERCC2, IGF1, MAP3K5, CCL20, PRKCE, APC, RHEB, SMAD2, FGFR1, ANGPTL4, HRAS, YES1, MMP14, MMP7, PATZ1, ANG, BIRC5, POLD1, CCR6, JUND, WT1, PRKG1, BECN1, BTG1, TAF10, RAB5B, PLK1, HDAC2, CRKL, CDKN1A, MBNL2, ERN1, FSTL1, BCL2L2, ARNT, TTK, IGF2, INPP5J, SIRT7, STK11, CACNA1C, CROT, STAT6, IGF1R, CKAP5, ONECUT2, USP13, MALT1, LEF1, PTPN11, MCL1, STAT5B, INSIG1, CDH5, MITF, FURIN, ECM1, RPTOR, XIAP, LAMTOR5, CRIM1, IQGAP1, FBXO11, ADAMTS6, WNT4, SPDEF, CREG1, QKI, RASA1, SSRP1, EGFR, ANK2, RASGRP1, GPC3, BCL2L1, SDCBP, CLOCK, IL6R, HDAC6, TRIM11, MSH3, COL4A1, KSR1, FAF1, DOCK7, EP300, BMPR1A, YY1, PRKD1, FBXW7, IRAK1, DDR1, SULT1A1, BCL2, HDAC9, PROX1, BDNF, CYLD, PRKACB, CDC42, ILF2, BAX, SLC7A5, KDR, ATG4B, ATP5F1B, MAGI2, SMAD4, SFPQ, VAV3, STC2, ENG, RDX, PRKAA1, CCN2, LIN28A, COL10A1, NPAT, SRC, DAB2, SOX7, TSPYL2, APP, RHOA, PDLIM7, SLC26A3, ITGA9, UBR5, PURA, VAMP2, IKBKE, ZEB2, NEO1, MTHFR, MDM4, HOXB3, YWHAG, PTGS2, DYRK1A, POU4F2, MAPK8, DNM1L, ROBO1, SOD1, PIK3CG, MDM2, PPARG, CDK2, MSC, IKBKB, ZIC3, CDC40, HAL, IL6, SLC39A8, MAPK7, PEA15, PDE4B, CEBPB, APAF1, GRIA2, TBC1D2, NCOR2, IL11, HIF1AN, TTF1, MAF, MAPK3, CDX2, BNIP3, TGFBR2, CDK2AP1, RAB11FIP1, NLRC5, UBE2N, DGUOK, FOXN3, MAP3K7, SREBF1, NR4A2, KLF11, HMGA2, SPAG9, SRGAP2, CHUK, EN2, THSD7A, NR1I2, IFI27, FOXG1, RAD51, SYK, TBXT, TERT, TP63, PSMG1, TGFB2

Column: mmc5.xlsx-TotalGO-Unnamed_170
Caption: Multimedia component 5
Genes (359): DAPK1, FEN1, FRAT1, PRKCE, WNK1, PBX2, SMAD5, OXTR, GATA3, PDE4B, MATR3, ITGB1, TRIM32, ZFP42, SYK, CDK4, MBNL3, CCNT2, IL10, DKK1, DNM1L, ZFP36, AKT2, EFNA3, TGFB2, FOXO3, TGFBR1, FOXE1, SMAD1, DAXX, DMD, WNT7A, HMGA2, SIX2, CCNE1, CCND2, DHX40, TAF10, SET, PIK3CD, FGF8, DICER1, SOCS2, RAB23, ECM1, ULK1, TERT, RAB14, TRADD, MICA, RORC, FGF7, INPP5F, FADD, HK2, MED13, LEF1, CDKN1A, PCBP1, WNT1, IL17A, CDK2AP1, SPAG9, CXCL10, MORC3, CTCF, IRS1, ZNF513, LPL, EGLN1, CASP3, HMGB2, TYMS, PDGFC, SPRY2, CCNE2, GPD1L, CYBB, IQGAP1, MAP3K10, SNAP25, MAPK8, QKI, TNFSF13B, RPL11, MAPK7, RHO, CLDN10, CKAP5, EFEMP2, CDK2, MEF2A, NR1I2, NTRK3, MT-CO2, PTGER4, COPS5, TBC1D14, TNFSF12, PAK1, PTP4A3, DDIT4, LDHB, NOTCH2, KLF13, RAC1, TCL1A, HMGB1, MCC, PEBP1, FASLG, ADAR, ZNRF3, SIRT6, KLF6, IRAK1, ANK3, ATF4, SCAI, HIF1A, FOSL1, SLC6A4, BGLAP, CXCL8, ROCK1, LIF, FBXW7, HDAC6, STAT6, MTA2, TFEB, HELLS, FOXM1, RASA1, NCAN, PTGS2, KLF4, NR1H4, PAX6, IFI27, CA2, RORA, USP14, NBN, TGIF1, MAP3K9, FOXA1, CCL5, NFATC3, IRF5, ICAM1, LRRFIP1, PSME3, PTK2B, CTNNB1, FGG, ESRRA, PSMD9, CD44, BMP6, LAMC2, FBXO11, SDC1, CTNND1, MTUS1, PTTG1, MYLK, BCAR1, FGB, TAF5L, PRKACB, MET, H2AX, CCL20, TNK2, CDC25A, HTR2C, BCL2L1, PIK3CG, ANP32A, SEMA4D, HOXA9, CSF1, SOX7, STC2, SLIT3, FLOT1, KCNH1, HNRNPD, SMAD3, MAP2K3, PPARGC1A, MECP2, MYCN, ADAM9, FGA, BNIP3, TXNIP, FOXP3, GJA1, PCGF2, SRCIN1, EDN1, PICALM, ATM, TRAPPC2, ATG7, KRAS, NCOR2, MTPN, WWC1, OLR1, CDKN2B, MEF2D, NPAT, PRKCD, THBS1, CD8A, FOXF2, APP, ABL1, RBL2, GRB10, PPARG, BTK, PIK3R1, ITGB3, CEBPB, PDLIM7, CXCR2, SLC11A2, MAP4K3, DYRK2, SP7, REL, HDAC4, RARB, MAGI2, ZBTB4, HOXB3, GPNMB, PRKD1, RB1, PSAP, DNMT1, PRKDC, NR5A2, CDKN2A, NCOR1, SCO2, PTPN1, FGFR2, CASP8, ROS1, ARHGEF2, DAB2, TET2, KIF1B, GIT1, SEC24D, SREBF1, PRKCZ, ANG, YY1, AKT1, BID, TGM2, MCM2, SCARB1, PTPRD, JUNB, RAB12, RCOR1, HIPK1, APOE, ARF4, FASTK, PIK3C2B, CCNL1, JUN, CD24, NOS3, PAX8, CAV1, STK11, ZEB2, GADD45A, RFX6, HMGCR, BCL6, MAPK3, TNFSF11, TCF21, SOX6, EGFR, FAS, HOMEZ, PLAU, TACSTD2, TBXA2R, POU4F2, IGF2, RAB15, ABCC2, TBK1, PGR, KCNH2, YWHAG, NOTCH3, RYR3, WNT3A, DEDD, STAT5B, HPSE, ID1, FRZB, PRPS1, NOTCH1, PBX1, SHC1, NOD2, AMFR, SETD2, KIF26B, SAP30L, SETDB1, PLAG1, PDIA3, ARPC5, SLC1A2, EGF, GFRA3, RAB18, PTK2, PALS1, HDAC9, GNAI3, PHLPP2, VAV3, CLOCK, NR2E1, TCF7L1, EEF2K, TGFBR2, CRKL, MEOX2, RAB13, MYD88, THSD7A, ATG5, ING5, TTK, TNFRSF11A, IL18, HNRNPU, PDE7A, CEMIP, SMO, SPRY4
